Paper: PMC12105583
Source: Rummagene, which extracts columns of genes from supplementary tables. Genes are given as human symbols even where the study used another organism, and not in the table's order.

Column: JCMM-29-e70622.nxml-TABLE_1-Abbreviation
Genes (15): CD36, FABP4, FABP5, HPRT1, LPCAT2, MFF, MFN2, MIEF1, MLXIPL, OPA1, PLIN1, PLIN2, SLC2A1, SLC2A3, SLC2A4
